Paper: PMC12102390
Source: Rummagene, which extracts columns of genes from supplementary tables. Genes are given as human symbols even where the study used another organism, and not in the table's order.

Column: 41522_2025_712_MOESM3_ESM.xlsx-Sheet1-Unnamed_0
Genes (297): ABRA ABRACL ACTN3 ACVRL1 ADAM15 ADRA1A ALOX5AP AMIGO2 ANK2 ANKRD52 ANXA2 ANXA3 APOLD1 ARID5A ARPC1B ARPC4 ASB15 ATF3 ATP2A1 ATP5F1E ATP5IF1 ATP5ME ATP5MJ BAX BST1 BST2 BTNL9 C1QA C1QB C1QC C3 C4B CAPG CARHSP1 CCL8 CCR1 CCR2 CD300LF CD52 CISD3 CLEC14A CLEC2D CLEC4D CLEC4E CLIC1 CMYA5 COA3 COA5 COA6 COPS9 CORO1A COX10 COX11 COX14 COX15 COX16 COX17 COX20 COX4I1 COX5A COX6A1 COX6A2 COX6B1 COX8A COXFA4 CRIP1 CSF2RB CSF3R CSRP2 CTSS CXCL1 CXCL5 CYBA CYC1 DBI DBP DPEP2 ECM1 ELOB EMB ENTPD1 ESRRG F13A1 FABP4 FAM110D FAM120C FAM162A FAU FXYD5 GBP2 GBP4 GBP7 GDA GFPT2 GNG11 GPR157 GPX1 GRIA1 HCK HDC HEATR5B HINT1 HIPK2 HP HSPH1 ICAM1 ICAM2 IER3 IFIT3 IFITM1 IFITM2 IFITM3 IGF2 IGFBP4 IL18RAP IL1R2 IL4R IRF7 IRGM ITGAM ITGB3 JPT1 JUN JUNB KCNJ5 KIF21A KLF4 KRT8 LAPTM5 LCN2 LGALS3 LITAF LRRC14B LY6S MAP1LC3A MFAP5 MGP MIF MRPL33 MSR1 MT-ATP6 MYL11 MYL12B MYLK4 NAV2 NCF1 NDUFA1 NDUFA10 NDUFA11 NDUFA12 NDUFA13 NDUFA2 NDUFA3 NDUFA5 NDUFA6 NDUFA8 NDUFA9 NDUFAF1 NDUFAF2 NDUFAF3 NDUFAF4 NDUFAF5 NDUFAF6 NDUFAF8 NDUFB10 NDUFB11 NDUFB2 NDUFB3 NDUFB7 NDUFB8 NDUFB9 NDUFC1 NDUFC2 NDUFS1 NDUFS2 NDUFS3 NDUFS4 NDUFS5 NDUFS6 NDUFS7 NDUFS8 NDUFV1 NDUFV2 NEDD8 NENF NPPA NT5C1A OLFM1 OSMR OTULIN PDPR PER3 PKN3 PLAC8 PLEK PLPP1 PLVAP PM20D2 POLR2L PPARA PPP1R14B PRG4 PRXL2B PSMB8 PSME2 PTPRC PVALB RAP1GAP2 RASA4 RASGRF1 RHOC RPL22L1 RPL23 RPL29 RPL30 RPL35A RPL36 RPL36A RPL37 RPL37A RPL38 RPL39 RPL41 RPLP1 RPLP2 RPS12 RPS16 RPS19 RPS20 RPS21 RPS27L RPS28 RPS29 RYR1 RYR2 S100A10 S100A4 S100A6 SDHA SDHB SDHC SDHD SELENOM SELP SEM1 SEMA3F SGK1 SH3BGRL3 SHISA5 SLCO2A1 SLIRP SMAD6 SMDT1 SOCS3 SORBS1 SPNS2 SPRR1A SPTB SRGN STAT2 STMN2 TAGLN2 TAP1 TBC1D16 TEAD1 TIMM13 TIMP1 TINAGL1 TMEM160 TMEM176B TMEM256 TMSB10 TNNC1 TNNC2 TNNI2 TNNT1 TNNT3 TNRC6B TPM3 TSPO TYROBP UCP1 UCP2 UGDH UQCC2 UQCR10 UQCR11 UQCRB UQCRC2 UQCRFS1 UQCRH UQCRQ VAMP8 VCAM1 VCL VIM VWF
